Paper: PMC5430616
Source: Rummagene, which extracts columns of genes from supplementary tables. Genes are given as human symbols even where the study used another organism, and not in the table's order.

Column: msw249.nxml--Nearest_Gene
Genes (6): DOCK2, BABAM2, ARHGAP5, CIITA, ADAMTS9, SLC28A1
